Paper: PMC11251120
Source: Rummagene, which extracts columns of genes from supplementary tables. Genes are given as human symbols even where the study used another organism, and not in the table's order.

Column: 40478_2024_1781_MOESM2_ESM.xlsx-TableS2-gene
Genes (217): MYO1B ASGR2 PSKH2 ADAM33 ZNF233 NDUFC1 CCDC60 TAC1 HORMAD2 MATR3 ATF7IP ATP6V0E2 MEGF11 THY1 NFASC GDNF TNNT1 CCDC63 ETV7 ANP32E SIPA1L3 CDX1 CHFR BBX LCTL ETV1 DYNLT4 LRRC3B KAT7 MAPKBP1 CHTF8 SULF2 H1-1 TAL1 DLX5 RARA DTNA NRCAM ENTPD1 GFRA2 DYRK1B ECRG4 PEA15 PCBP4 MAPK10 ACP1 COL24A1 PKP1 SNX16 MAPKAP1 PPARG LMNA DYNC1I1 TCF4 DMTN TSHR STRADB IGF2BP2 NDUFA5 FOXP4 ICAM2 NTNG1 TEAD4 PGAP2 LSP1 GNAI2 DMC1 LYRM1 TPD52 KIFC3 SPOCD1 JAK3 MYLK3 MOV10L1 NSD1 PINLYP PON1 DSN1 PKIB ARK2C RBFOX1 ARHGAP10 TSPOAP1 TFCP2 ZFP42 MAP3K7CL SLCO1C1 IRX4 CFTR HOXB1 OSBPL5 REEP1 ZNF385A DST USP16 USP20 MT1G ASB3 LRRC7 SRSF10 SPATA2 ZNF236 USP4 SLC22A6 TNFRSF25 NLRP3 PON3 TBX5 RNF39 EMILIN1 MAB21L2 SEL1L3 SPARCL1 ZFAND6 TCF12 KIRREL3 NDRG2 PRDM16 RAB34 ESR1 INCA1 SLC39A14 TFDP2 MUC1 NUP98 PTGR1 SMAD2 CAMKK1 FOSL1 CD74 NR3C2 HSD11B1L SLFN12 KCNQ5 FGFR1OP2 DOCK2 WARS1 TBX15 PMEPA1 RAP1A GSN P2RY6 EYA4 CMTM2 HPN PEAR1 GJB6 PKIG C6orf141 SCN4B BMF MAFG OXGR1 THRA PPP2R2B MICOS13 SIRPA LDAF1 PACSIN1 MAPK4 ALOX15B RASSF1 GRHL2 BTBD19 CHST12 APBB2 CMYA5 DLEU7 KLK13 FGD4 SLC38A1 WHR1 SLC39A12 H4C9 NUDT4 VAPA ZFAT ZMYND8 GNG2 SLC6A13 ATP6V0A4 SORBS2 CCHCR1 PDLIM5 LONP2 GLRB WDR72 HOXB2 DBNDD2 TCEA2 ANK1 DMRT2 OSBPL6 CMKLR1 HNF1B OTUD4 SORBS1 GAREM1 TACC1 EPB41L2 C20orf96 TRIM34 SLC34A1 TMEM217 SLC26A5 FAM110A CYSLTR2 PDPN PHLDB1 SCRN1 NKX2-5 FGGY HMGA1 SLC25A29 ZNF260 SEMA6D TBC1D30
